Source: Rummagene, which extracts columns of genes from supplementary tables. Genes are given as human symbols even where the study used another organism, and not in the table's order.

Genes (14): CDKN2A, EGFR, IDH1, LATS2, MET, NCOR1, PDGFRA, PLCG2, POLD1, PRKN, PTEN, ROS1, STAG2, TTN
Column: elife-39217-supp8.xlsx-GBMLGG-Cancer_type_Glioma_Glioblastoma
Caption: amplifications in prostate cancer, NOTCH2 amplifications in melanoma, and 2q32 deletions in ovarian cancer (**Supplementary file 8**)  High-confidence biomarkers and their associated therapeutic sensitivities

Paper: PMC6289580
